Paper: PMC3983035
Gene lists read by software from the paper's tables and supplementary files (Rummagene). Names were converted to human gene symbols, whatever the organism studied; row order is not kept.

Column: pgen.1004289.s008.xls-Sheet1-Gene
Caption: displayed changes in splicing upon QKI depletion in BEAS2B cells, confirming our RNA-Seq results (**Table S2**)  Validated QKI targets.(XLS)  Click here for additional data file
Genes (81): MYO18A, SYNRG, SPAG9, CCDC88A, MYOF, EXOC1, PPIP5K2, PLEKHA1, SBF1, KTN1, ADD3, CSNK1G3, UTRN, CAMK2G, TNIK, LMO7, AKAP11, RPS24, VLDLR, MXRA7, KIF13A, CLCN3, PRRC2C, SYTL2, TJP1, INF2, PRMT2, MTSS2, UGGT1, ATP11C, MARK2, ARFIP1, NDEL1, LRRFIP1, TCF12, AXIN1, FGFR1, WDFY3, CLSTN1, PHF3, EHBP1, SPTAN1, ACOT9, SLMAP, BPTF, NFYA, PICALM, NFATC3, RAI14, BIN1, LIMCH1, ERC1, FLNB, PLD1, ATP10D, CASK, AKAP9, DST, NPRL3, ADGRL2, MAP4K4, SMARCA1, UAP1, FIP1L1, ACAA1, GOLGA4, MARK3, PLEKHM2, NUMB, C5orf22, MYO5A, LRRFIP2, SBF2, CENPE, ESYT2, FN1, ARHGEF12, CCSER2, AKAP13, TUSC3, RBM26

Column: pgen.1004289.s009.xls-Sheet1-Gene
Caption: underwent changes in the same direction as shown in BEAS2B cells upon QKI knockdown (**Table S3**)  Down-regulation of QKI causes lung cancer-associated alternative splicing changes.(XLS)  Click here for additional data file
Genes (25): VLDLR, RAI14, MAP4K4, BIN1, RBM26, FN1, NFYA, NUMB, MXRA7, EHBP1, SPAG9, KIF13A, CCSER2, MACROH2A1, WDFY3, CCDC88A, SLMAP, CLSTN1, LRRFIP2, ESYT2, ADD3, SMARCA1, MYO18A, SPTAN1, EXOC1
